Source: Rummagene, which extracts columns of genes from supplementary tables. Genes are given as human symbols even where the study used another organism, and not in the table's order.

Genes (8): CRYAA, CRYAB, HSPB1, HSPB2, HSPB3, HSPB6, HSPB7, HSPB8
Column: 12192_2020_Article_1093.nxml--Name
Caption: Already since **1**  Properties of human sHSPs and disease-associated missense mutations; in bold, the hot spot mutationsHSPB1HSPB2HSPB3HSPB4HSPB5HSPB6HSPB7HSPB8

Paper: PMC7332592
